Paper: PMC6346099 (part 2 of 4)
Source: Rummagene, which extracts columns of genes from supplementary tables. Genes are given as human symbols even where the study used another organism, and not in the table's order.

Column: 41598_2018_37449_MOESM2_ESM.xlsx-Genes_from_Table_S4_females-PCB118xCDT4
Caption: Supplementary Material
Genes (2302): SNTB1, RRAGA, DDX18, IMPACT, SNX9, LIPC, CDHR4, CNOT2, SPDYE3, TMEM135, CDK18, COG8, DYNC1I2, DMC1, GPR137B, PIN4, FAABTP, FANCF, MAPDA, NCR1, TMEM245, ARL14EP, NMUR1, LIX1L, PRKD3, ZBED8L, GPC2, WASHC3, ZNHIT6, ARL1, FOXJ1, EPN1, ARL10, MRPL39, PDXDC1, PHACTR4, EIF3F, EXTL2, COPS9, PTPRCAP, SNX19, SCAI, SLA2, BAP1, NPAS1, TIMM8A, MTMR2, ELOVL1, ZNF77, CD5, MZT2B, DRD3, KIF9, FNIP2, CKS1B, MRPS10, CKB, ACAA2, SLC25A5, BRCC3, SMAD6, MRPS31, MCMBP, TRAPPC5, RACGAP1, ARL2, ATXN10, GNPDA2, MRPS9, VAMP8, PTDSS1, UBXN4, DYNLL1, SNRPE, DNLZ, GOLM1, CKMT1A, HACD3, TM2D1, TOR2A, PLAG1, CD84, ADGRG5, KLRG1, ALG10, DNAAF10, SGCE, PHF19, TTC21B, POLR1H, MUTYH, MTCH2, RRH, SDHAF3, PAAF1, SUSD3, SPCS1, ZNF284, NEB, AHCYL2, RPS3, VANGL1, OSBPL7, P2RY1, ARSG, PXMP4, EIF2AK4, SMN1, PPP1R3F, HNRNPM, GCN1, MBTPS2, XCL1, LMNB2, PASK, PHYH, CHML, MICOS13, PDE6B, PPP2CB, OXTR, PIGC, UMPS, RPS21, TMEM25, FBXO4, CD96, TRAPPC13, RFXAP, GNG11, BAG2, CBR4, SELENOH, CEP20, FLT3, NUP155, MICOS10, RAB11FIP3, CHAF1A, SIRT3, DCUN1D5, CCDC88A, TFB2M, MRPS30, SYT17, RANBP2, ZNF302, DNM3, MRPL42, PAPLN, PLG, ARMC1, LYSMD3, CCDC6, RPL10A, CD1C, BORCS6, PMP22, AAMP, PCCA, DDX52, PLEKHA4, CYFIP2, RPL9, ZNF664, UQCRFS1, RPP25L, MED4, TMEM200A, RORA, CLIP4, USP47, OVCA2, HSF2, TRIO, SRPRB, EEIG2, KIF13B, ZBTB14, SCAMP1, NUDT7, SLC68A1, ZNF22, FFAR1, ZNF799, PTBP1, METTL15, DTNB, SRFBP1, HDGFL3, INTS14, SCRN1, ARX, FYN, FRG2, RBM23, CMTR2, RMND5A, TRNP1, GRSF1, FAM110D, FBXL6, CXCR5, RAB33A, MCM2, CDKAL1, ZKSCAN5, FBXW8, KRCC1, CNOT6L, ACVR2B, OSBPL3, KLRC1, GSTZ1, RUFY1, USP22, TAF3, INVS, SEZ6L, ANKRD55, TBL2, AK2, ICE1, AKR7A2, TADA2A, TTC1, TCAF2, PEX3, URI1, DUT, MRRF, TCERG1, ST13, SLAMF7, SMYD2, PDLIM1, XPOT, IDNK, DNAH12, LIPA, MDFIC, SPACA9, PRORP, YJU2, FCRLA, SQLE, UBA3, KCTD15, GTF2H5, SIK3, CD81, MFAP3L, POMP, TMED7-TICAM2, REXO2, ATP1A4, PACRGL, DHX35, ARHGAP35, TPCN1, IMMT, POGK, ACADM, XRCC6, H2BC12, GTPBP3, NR1D1, KLHL42, BCAT1, NOB1, OSBPL10, PTK2, RDH11, UPF3A, ZHX3, THRB, YBX1, DLG3, ABCF2, RNF8, UBE2G1, STXBP6, ZNF442, ZNF821, SESN1, GPER1, ASB10, ZNF430, CBLB, PLA2G12A, KIF2A, ZCCHC14, IFT54, CCDC69, KANK1, HYLS1, RPS9, EFNB1, MRPL57, RPS27A, NSMCE3, NDUFS5, PCBD2, ATP9B, PBX4, PDZD2, DCLRE1B, GFM1, RPL27, ZNF134, KDSR, ECHS1, PEX14, TTLL1, NINL, PDCD2, MNAT1, SLC44A1, MRPS12, TBC1D19, SDCCAG8, LSM7, COL9A1, MRPS27, GIMAP4, NMT2, C1orf54, INIP, MRPL18, ENO1, HSD17B7, SKP2, ZMYND19, RAB29, TIMP1, CSRP1, FAIM, VDAC3, MISO1, ZNF618, ARMCX5, ATP6AP2, ACADSB, ZNF263, NCAPD3, KLF13, SFXN1, APOO, CRYL1, PAK1IP1, GSPT2, ANXA7, FAM169A, SLC13A2, ITGB5, C3orf38, S1PR1, CD164, C8orf33, MLEC, TMEM147, RXRA, NAA35, ABHD14B, PCNX2, DDX54, RAB42, IL2RB, LCN15, PSMA6, CCDC107, ASF1A, TMEM177, PTGS1, COX14, GTF3C3, POFUT2, TMEM203, PTTG2, ACVR1C, LMO7, CCDC85C, GTPBP4, FTSJ1, ATP13A3, ZNRF2, CCDC47, SLC16A7, TBC1D8, QPRT, KRIT1, HADH, CTSG, PDGFA, NAP1L2, ZNF337, CS, MRPL37, KNOP1, RFK, RAB40B, HMGN1, DDX47, GPR180, PWP1, TTC17, GPR171, ATP1B1, CEP126, JAM3, ATPAF2, CCNI, SAV1, TIMM21, ARMCX3, HNRNPAB, DDX21, HELZ, ANKRD13C, BRK1, ZNF500, TYRO3, RNH1, ALDH18A1, LIPT1, ST8SIA1, TRIP11, BIVM, NSDHL, ANKS6, SUPT6H, SCAMP3, RPS18, BOLA1, LAGE3, DNMT3A, PRMT6, SKA2, PUM3, ANGPT1, UBE2K, SRP9, PIGK, FAM76A, ZNF507, HECTD1, PNPLA4, SAMD3, LDLRAD4, ERCC4, CHCHD3, ZNF395, HAUS6, TRMT2A, CDV3, ZNF557, UBAC2, SLC5A6, DHRS3, PCYOX1, BMI1, RAP1GDS1, FASTKD1, AKAP8, APBA2, MPDU1, PRICKLE1, MINDY1, NDC1, ATP6V0A2, SNX17, TULP4, GP1BB, COMMD7, CCDC91, USP31, H3-3A, CLIC5, ZNF3, XPNPEP1, TXNDC15, SP140, RPL10, UCN, CAMSAP1, NNT, RPL7A, CDC25A, C12orf76, IKZF2, HNRNPA3, ZNF277, TMEM87B, MIPEP, CRYBG3, SLC25A4, FASTKD4, ADGRF3, BAIAP2, KIFAP3, PROSER2, MRAS, SMARCAL1, VDAC1, ITK, ZNF551, POLR1F, GTPBP1, ATP5F1E, ITPRIPL2, GSS, VEZT, ZNF83, TCF12, MAS1L, TRDMT1, ADRM1, TMEM39B, ABRAXAS1, PIK3CD, CYREN, ABHD17B, SLC2A4, H3C7, TNPO3, RNF121, PITPNC1, IGLON5, RAE1, INTS2, TEX261, RALGAPA1, TBCD, TSHZ2, THAP12, TTC19, HCRTR1, BLNK, PLXNA1, MIEF1, MPV17, PSMC1, CCK, AGL, BABAM2, SYTL4, DNAL1, PIGM, EEA1, SCGB1C1, PTGIR, RANGRF, CMC2, SAXO6, NBAS, DPF2, SDCBP2, DENND2D, CCT2, OTUD4, APEX1, CNR2, STON1, LEF1, TMCO1, TAF5L, ZDHHC21, ALMS1, SFMBT2, CTDSP2, DIMT1, DCTD, DRAXIN, MTHFR, CUL2, RLIG1, YWHAQ, QTRT2, UBXN10, POLE, TNPO1, LACTBL1, DENND11, GALNT12, RBM4B, RTL8A, RPL13, RAI1, PUS1, IQSEC2, ZNF780A, FMO5, SF3A3, ZNF783, GAR1, MEAF6, CLTA, SF3B4, MLLT3, IARS1, LRRC8D, COX7C, RMDN2, SEC31A, COX7A2, FAM120C, ICAM2, RPS23, MED13L, LRPPRC, WDR36, BCKDHB, MYBL1, DCPS, MRPL24, MTSS1, DTD2, PPP1R8, PRDX1, RTTN, YWHAG, CDC23, CARD11, TMEM186, PHLPP2, GAL3ST4, OR7G3, CASP6, CRLS1, MTERF4, RAD23B, SNCAIP, EFCAB11, ARID4B, COX16, MED22, PGRMC1, CAMTA1, KLRK1, PRDX4, PSMG2, ZMYM2, NUDT11, TUBA8, DNAJC21, DNAJC9, GATM, SMAGP, SMG6, FBP1, NOLC1, PACSIN1, NDRG2, FADS1, CCR2, TTC5, FXYD2, MRPS28, LSS, EEF1G, TMEM230, LAMA5, SFXN2, KCNMB1, ZNF706, SLC43A3, CENPW, RTKN2, ABL2, UQCC1, L3MBTL2, GSTP1, TFDP2, RUNX3, HASPIN, HIKESHI, SLC38A1, SNU13, LAX1, FMO4, PEMT, MAGED2, PDXK, COX11, ELP4, ANKRD36B, CAPN2, ALDH4A1, MMRN1, CASP8AP2, ZNF469, DIAPH3, N4BP2, CEP57, CNOT7, CFAP97, OR52B2, TATDN3, MAT1A, PATZ1, WDR11, PEX5, DCTPP1, MED7, ZNF449, CKAP5, RHOC, CIAO2A, DEFA6, ANAPC5, RBM41, TANGO6, NME2, SMU1, ZBTB8A, HNRNPA1L2, CSH1, NUCKS1, UBE2S, ZBTB25, MS4A14, GCOM1, PAIP1, LSM2, ZNF786, COX5A, MRPL50, UTP3, OPHN1, KRABD3, SDHD, SLIT3, UFSP2, PFDN6, RPS16, CERS6, EIF3M, CRYAB, DMAC2, FSCN1, NDUFB4, UTS2, ZNF17, ARID3B, TSR1, CCL27, HABP4, NF1, METTL2B, DOT1L, GATD1, ZNF841, STARD3NL, CFL1, NIP7, ATP5MC3, CEP44, SUPT7L, APOL6, GTPBP2, NCK1, ZNF441, SLC38A3, OLFM2, NUS1, RSL1D1, COQ10A, HACL1, DHCR7, ICMT, SCML1, COX4I1, SERBP1, NDUFAF4, EXOC4, MRPL10, EIF3I, PRNP, SLC13A4, SLC20A2, CRYZ, LSM4, ZNF829, PSMA5, NDUFA9, PLOD3, H2AX, RPL35, MICU3, NUP133, PDS5A, CYB5D2, IMPA1, MCEE, BECN1, CLEC1B, RTN4IP1, CNPY2, MTMR11, ADNP, POLR1B, RRP15, HSPA4, AP1M1, PEX11B, H2AC6, CEP170B, HPS3, BRIX1, DNHD1, MCM6, ACTR3B, TIPIN, GMFB, ANKLE2, CXCL5, CCAR2, UTP15, HMCES, ENOPH1, STX1A, SGPP1, TTC12, EI24, DYM, PXMP2, CFAP263, EBPL, FCMR, DYRK2, ATXN2L, HUWE1, TIMM13, C7orf25, FAM162A, UBE3A, TASP1, RHEB, SUPT16H, CYCS, TMEM254, MTAP, ATL1, AKAP1, BEX3, PDGFC, NOTCH4, SKIC3, TEX10, WDR43, TMEM109, SMAD5, RPL17, MCUR1, HACD2, TTC39C, SMAD1, UBE2L6, RAD54L2, SHPRH, TCEAL9, ZNHIT2, USP40, TRIM2, NPM1, ZNF488, GPANK1, HNMT, EXOSC10, TAFA1, QRSL1, IGFBP7, SPOCD1, FANCI, MBNL2, SP1, BET1, HUS1B, PRKAR2B, ZNF792, PCK1, NARS2, E2F5, STARD7, GLYATL1, C2orf69, UBE2V2, BCL2, CYP2U1, NIPSNAP3A, NAPEPLD, UBXN11, SNRNP40, RAB28, CEP41, HSPA8, CMSS1, CMPK1, KCTD10, ABI2, CALM3, SPAG7, AFG2A, ABHD1, GSTM4, COMMD1, RRP36, ZNF264, SNAPIN, KNSTRN, PLEKHF1, PRIMPOL, DPH5, ENOSF1, USP46, TMEM69, CDK2AP1, PNRC2, KLRB1, RPA2, C12orf43, MIF4GD, COX6C, NSMCE4A, TNFSF4, ZNF175, FOXO1, RPF2, USP37, CACNA2D3, MAPK6, ANAPC15, SPX, NAA15, BUD23, CHORDC1, ZNF567, COX7A2L, BCOR, TRAPPC2, BCR, CD247, CCDC50, NDUFA5, BBS1, NAV1, LIMS1, BOLA2B, PTPN11, PRKX, PON2, ZDHHC7, RPS15A, ETV3, THAP2, FAM241A, PJVK, ABCB9, ARHGEF3, PYROXD1, GLIS3, DNAAF9, CDK20, PPIAL4A, TUFT1, MOV10, FLNB, TRAPPC1, CIDEC, SGIP1, WDR3, ZNF593, RPLP0, RAD17, LDHB, PDCD11, TEKTIP1, ZDBF2, MOB1B, POLL, ZNF721, SIRT6, PDE5A, SORBS1, TF, DOP1A, BEND5, AKT3, CLPX, ZNF432, MORF4L1, OXA1L, SCP2, RBM45, CYP4V2, LAT, CDPF1, NT5C3B, POP5, WDCP, BMP6, UQCRQ, KICS2, MOCS2, WDR4, ZNF549, DCK, MAPKAP1, CPNE8, LMF1, TARBP1, DNM1L, C2CD2, PARP16, ZNF570, CZIB, EMP1, BNIP3, DLC1, VIPR2, JAKMIP1, SLC6A7, NPC1, OPA1, ZNF320, JPH3, AHNAK, WWOX, AKAP11, GNAO1, YPEL1, TPMT, OPRK1, CCT6A, ARIH1, IKBKE, CAVIN1, KCNH8, HCST, H3C10, NAGA, PTPRH, ATP6V1G1, NR3C2, ARFGEF2, CDK4, SELENOI, MT-CYB, CDIP1, PRICKLE3, DPM1, FGFBP2, NLGN2, DTX3, UQCC2, SEH1L, ATP5PO, RIMBP3, GLA, CDADC1, BTBD7, ITGA4, TPM3, COMMD4, HNRNPU, GNGT2, FXN, TMEM161A, LDLR, DHCR24, METTL6, GPR50, CMC4, EPB41L2, PCYT1B, AFAP1, ISCA2, PRPF8, PLK1, RBFA, DYNLT3, POLR2H, AKR1B1, PSKH1, TM2D2, KPNA2, ERP27, NARS1, MYCBP2, PDXP, PLAAT1, ZNF555, LRRC47, RCAN1, ZPR1, PRR12, SMPD4, DLX4, CIB1, PTPN18, EMG1, DTWD1, C1QBP, GTF3C6, NENF, HOMER1, SMPD3, SLC9A5, GGTA1, TIMM29, STK39, WRNIP1, VKORC1, LGALS1, TXK, GMEB1, TLE5, TCHP, DCUN1D4, MRPL3, PPP1R13L, DPY30, PMEPA1, USP14, NEURL3, SPRYD4, MAP3K7CL, NHEJ1, BCS1L, MAGOHB, OGFOD3, UBA5, UBL5, HOPX, LINS1, C1orf162, ZNF778, KLRF1, DNAJC24, ZNF283, GNPTAB, TRPC1, ZNF225, HGH1, NME7, PSMB2, FADS3, COPS2, TEX101, PACS2, HAUS3, TMEM126A, ZNF761, CISD3, COL5A2, MRPL30, FER, OPN1MW, ZCCHC4, TTC3, ELOVL7, BORA, PRKCH, MAP9, ZBTB33, TTC33, KRT18, PIGO, METTL2A, TM9SF4, EIF3K, MRPL40, RPL7L1, KPNA5, STAC3, PHAX, FABP5, SLC4A3, BANK1, LTV1, CPA5, XXYLT1, EGLN3, RALA, MRPS18B, MUC5AC, PIBF1, DHX9, PROCR, ADCY9, PRKAB2, SLC4A4, PPP1R21, OGG1, XPA, HSPH1, BRAP, ZNF616, NDUFAF6, EID1, SYT2, MLC1, LIAS, CCDC85B, SEC23IP, GK5, CASC3, ASB1, PAK6, GTF2F2, ITGA2, MTLN, P3H3, CWC27, ACOT2, LARP1B, FITM2, PRDM2, SENP5, AASDH, ZNF32, GOLPH3, ASH1L, RAB4A, ZCCHC10, GCSAM, ZBTB4, SF3B3, GOLGB1, RBBP4, MRPS33, IRF8, ARL3, SNRPF, CDYL, SFTPA1, CCDC32, MON1A, DNTTIP1, DMAC1, GSE1, ZNF30, SYNCRIP, ASB6, GAS1, DLAT, UCHL3, SEC22C, PRIM2, CASQ1, DEPDC1, PNOC, GART, ERCC6L2, CMC1, ALG10B, MICALL1, ATP13A2, SNX2, PRKAR1B, COQ6, SLC33A1, ATRIP, TTYH2, POLR2K, DAD1, DNAJC10, COG6, DMRTC1, CALD1, MSANTD3, TAMM41, HPRT1, TCEANC2, TROAP, OSBP, CAND2, GIMAP6, TMEM42, SPIN1, TAF9, TRNAU1AP, TMSB15B, CCNC, NDUFA8, WDR1, RNF2, MLH1, DUSP2, MTRFR, ZBTB5, MSRB2, NF2, RPUSD4, TMEM41A, TM9SF2, S1PR5, MRPL51, CUL5, ZZZ3, TRUB1, RASSF4, GNPNAT1, PLXNB2, TOMM5, ADGRG1, DHX33, RIC8A, ENTR1, APC2, ALG1, HPD, RPL6, C22orf39, IQCB1, NMD3, PYGB, RPAIN, CAVIN2, ASIC3, TRMT13, NUDT9, NOL9, PRSS23, OR1E1, KIR3DL2, TSPAN3, CCDC142, CHIC1, ACAD9, DCSTAMP, VIM, ZSWIM7, EXOC2, DDX10, COMMD6, AKAP19, FAN1, C3orf18, RNPS1, LNPK, EIF4E, NEIL2, AGTRAP, TRAPPC3L, CDC14B, XCL2, TPD52, MUC3A, KIAA1191, SLC4A7, POLR2F, UBTF, ZNF75D, ADH5, SNRPG, MRPL34, TMTC4, AARS2, SUB1, YARS2, SCG3, SSB, IQCE, TCEAL5, TYMS, CHAMP1, TSHZ1, RGMB, DIPK2A, GMPPB, PROS1, DOLK, KHK, ADGRA2, DDX28, NDUFAB1, SWAP70, EIF3H, ICE2, RTCB, PHF13, CLYBL, TRIM32, TCEAL8, NAP1L1, KDM4C, P2RY12, NSUN4, CFAP298, SMYD3, EEIG1, LCN2, EIF5B, RBMX, BAZ1B, DPH2, ACSL3, MRPS23, SRSF7, FGD6, WDR12, SH3RF1, DIS3L2, TAF9B, GLOD4, HINT1, ZBTB44, MIMS1, MEST, FBL, PFAS, MZT1, SINHCAF, SLC27A5, CLCN3, HSPA13, ZNF589, ASB13, NIBAN3, PKM, CSAG2, NT5E, C19orf12, ATG4A, PKP3, ATRN, ACSBG1, MRPL19, LIN7B, KLRD1, TP53RK, CNTROB, COG2, GIPC1, HSCB, EIF4A1, PRDX3, PPBP, GGT7, HAVCR2, IPO4, RPL10L, POLR3B, CNIH1, ABLIM1, ITIH6, ALS2, NOC2L, TRIM72, GIMAP7, ZNF248, MAML2, ATP9A, SKAP1, PRAG1, GFOD1, AKR1A1, ETAA1, RPL3, ALCAM, LPP, STX7, MGAT2, KLHDC3, DOK7, EHBP1, AGAP1, GRM7, IZUMO4, PAPPA, SPOUT1, TNFRSF18, KAT5, EEF1E1, COPZ1, YIPF5, EIF5A2, ACTG1, ATMIN, TYSND1, MRPS17, VMA21, POGLUT1, CLEC2D, F13A1, NHSL3, ACTR10, KLRC3, NDUFA10, RTL8C, C3orf52, RRAS, RTL6, LRRC58, BOD1, NDFIP1, HNRNPA1, ANP32E, SPINT2, L2HGDH, P2RX5, COL4A1, PSMC4, FAM221A, MYCBP, TSN, ERGIC3, GATD3, RPP25, CARNMT1, SLC24A4, DET1, C1orf216, PTCD3, CCT4, C1orf226, ACYP2, RBM48, MIEN1, ATIC, TMPO, COPS4, TSPAN18, JUND, PPOX, GNB5, ATP5PB, TYW1, KCNJ14, WDR70, MLANA, MINPP1, VIL1, CXXC5, ASCC3, NUTF2, HGD, ASGR1, AARSD1, LRP12, DCXR, CAPRIN2, ADCK5, MTRES1, MARVELD1, YTHDF2, TPP1, HSPB3, BCL7C, METTL1, PHPT1, NCKAP1, SLC2A11, LRBA, NHLRC3, ZNF738, TYW5, PLEKHB1, SNRPB, SLC35F6, PRXL2A, ECHDC1, HLA-DPB1, TMEM18, GTF2A2, ZFTA, MRPS26, TMSB15A, CD200R1, DNAJC16, MAX, SLC25A3, BFSP1, ABHD10, MED14, NUP54, EPHX2, NOCT, COA7, ACER3, SDHAF2, ATG13, UBP1, DUSP12, ARHGEF28, CD9, HYAL2, RIPPLY3, HLA-DPA1, ANO6, FIBP, MAST4, ANXA2, FASTKD3, NIFK, ZNF74, IMMP2L, MT-ND3, ZSCAN25, BTBD1, PPIA, AKR1C3, ZNF25, SPIN2B, RPL28, GNL3, KCTD13, MAP1LC3B, PPA1, ADO, GPD2, FIGNL1, CRTAP, GAS2L1, MT-ND2, SUMF1, KIF16B, EIF4B, TCAF1, LTBP1, TBC1D9B, GRHL1, RAD9A, TRIM4, RFTN1, ZC4H2, BDH2, TMEM220, AHR, THYN1, ATP2A2, GNL2, ARHGEF7, PSMC5, GET1, SC5D, TRIM44, ETFA, TMEM50B, SELENOW, ALG2, PHB1, PDE4A, ABRAXAS2, PPME1, SCO1, C11orf21, GZMB, MAGT1, KIAA1328, F2R, HPGDS, ZNF202, RAN, NSMCE1, IMPDH2, SREBF2, SUCLG2, SNUPN, DHX15, SLC39A3, ELAVL1, NDUFC2, RIOK2, EVA1C, IAH1, DDHD2, ALG13, MAPRE2, TMEM64, GIMAP1, H2BC21, C1QA, MAPRE1, ADHFE1, RPL39L, RPL36A, SPACA5, MRPL46, ZNRD2, GCHFR, CAB39, POLDIP3, EXOSC7, TIMD4, SH3YL1, TC2N, FUCA2, NEK6, TXNDC9, RDH10, DPYSL2, MRPL20, CLU, SNRPD3, STAB2, RAC1, CSNK2B, DUS4L, ATAD3A, VPS26A, TGFBRAP1, MITF, PNKD, CREBL2, COMMD10, PEX2, MRS2, HPS1, B3GALT6, CNOT1, ARV1, TBX21, DTYMK, EEF1B2, ZKSCAN7, RPAP1, STAT4, HIP1R, IL27RA, TSEN15, HSD17B8, CLIC3, CD160, UQCC5, MYO9A, CSHL1, PFKM, TTC39B, MAP2K5, EID2, RWDD2A, NETO2, GLYCTK, SNX25, LARS1, NIT2, ZNF689, EFCAB7, WDR24, ITM2A, MTERF3, ZNF619, RHOBTB1, ESD, DHODH, SIK2, ECI2, ECH1, PF4, ACD, RRP1B, LPXN, LPIN1, PELI3, PDCL3, PSMD5, TBC1D13, R3HDM1, TPM2, LAS1L, PAGR1, HPX, LPA, LEPROTL1, RCCD1, PPP3CB, PHC1, UQCC6, RCN1, KYNU, STX18, ATP6V1E2, HLA-DRA, HPGD, DOCK10, P2RX4, IBTK, UCK2, PREPL, SEC22A, PBLD, SS18L2, TRMT10C, ARHGAP21, ZNF485, ZNF682, NUDCD2, CAPN15, REPS1, SKA3, TMEM106B, MMD, RAB11A, RAD51C, SACK1F, TCEAL3, SERPINB6, PPARA, METAP2, MRPS35, SIRT5, ZNF490, MPV17L, MAK16, MTMR9, THG1L, SPON2, RRS1, RBM19, AK5, SATB1, CBX3, RAB21, ELN, CAND1, PRPF19, PSMA1, RLN2, HOMEZ, PRKACG, COA3, ZMAT5, SLFN13, PIGP, ARMCX6, PTPN4, SMG1, METAP1, INSR, NOL7, CENPV, MTR, SNX29, EEF1A1, ABHD15, MTG1, NUDT14, GAS2, CHST12, NOP53, CTDSPL, MEX3C, SVBP, NCBP1, DCAF4, SPTSSA, DCAF13, IFT38, IDE, APP, ARPC1A, GTPBP8, EIF4A2, CLDN5, PHF6, HMGB1, RHBDD1, HSPE1, ZNF37A, IKZF1, GEMIN4, PLAC8, HLCS, TTC7A, ACSS1, DPY19L4, GGACT, TESK1, GTSF1, RDH14, MLH3, CHI3L2, SNRPB2, SLC25A16, PCSK5, GNPAT, MMS19, DSTN, SAT2, TNFRSF11A, RECK, SS18, CACNG7, HOOK2, NIPAL3, GEMIN6, ALDH1B1, EIF2B4, ZNF234, RPGRIP1L, ATP6V0E2, CGB2, MLLT10, NDUFA12, LRATD2, LANCL3, PDAP1, POMGNT1, DZIP3, FAM171A1, SSU72, ERLIN1, FKBP3, DENR, ZBTB16, AANAT, ENTREP3, VPS50, TSPAN33, MRPS24, HIPK2, NOC3L, PPID, PTCD1, TRUB2, PREB, BCL11B, NIPA1, DNPEP, PIH1D1, MYLK, TVP23B, RHOU, EMC10, SYNJ2BP, NAA20, RNF208, PPP2R5D, OSCP1, MT-CO3, SLC25A1, ELP5, THUMPD2, ZNF213, NUP93, UPRT, BPNT2, STYX, FARSA, IER3IP1, PJA1, SMYD4, EIF2B1, ATP5PD, HHIPL2, GPR68, ANKRD54, SMC5, POLE4, ENOX2, DHX36, CHD6, OSTC, SDAD1, RMP64, CDK6, ZBTB41, TMEM187, ZNF565, ATPAF1, TRPS1, ALS2CL, ZNF160, VAV2, GUCY1B1, HYCC1, MRPS22, WIZ, SLC25A26, WASHC5, NOP56, ANKRD11, MDFI, NDUFB2, NDUFAF2, CEP15, ZNF573, BZW2, NUDCD3, NDUFB8, ZNF548, OLFML1, PAFAH2, TUFM, SRSF10, ATP1A1, ADSL, EPRS1, RBX1, CPSF4, PPP1CC, GNAZ, GABPB1, TDP1, ACBD6, ZNF709, CAPRIN1, CLCN6, ACTN4, ZNF528, TG, ZNF562, GOLT1B, RNF6, RPTOR, HMG20A, PCNA, XPO1, USO1, AASDHPPT, MAGEH1, MPRIP, CCDC88C, SOCS2, ANXA2R, HIVEP3, WFDC5, PRUNE1, SPEF2, ESRRB, LSG1, UBE2N, RMDN1, PTMA, PRMT2, ABHD11, HCCS, BEX4, ACAT2, ALKBH6, PRKCA, CYFIP1, NHP2, RPL31, PUS3, DBP, CALM1, EXD3, PGM3, TGFBI, ZFP62, GINS3, TMEM107, MYC, TUBB, HDAC2, SPINK2, ERMAP, FXYD6, CMKLR1, ST6GAL1, C19orf25, BBX, CBR1, SH2D3A, ZNF410, PPP1R1A, SLC5A10, GLIPR1, GRK1, AMIGO2, TANC2, ITGB1, SYS1, ALOX12, TTPAL, IGIP, MEIS1, HPCAL4, DCLRE1A, WDSUB1, KANK3, C17orf75, MAL, TMEM185A, MDC1, FEZ1, TSNARE1, PFDN1, MAPKAPK5, GEMIN8, GNAI3, HS3ST3B1, HRAS, ELMO2, KCNK3, CCT8, CUZD1, PRKRA, STRAP, PROSER1, NPHS1, MMACHC, ZNF506, CROCC, RMND1, HELQ, ELP2, ZNF518A, MT-ND6, RSL24D1, PRR5L, UFL1, SH2D1A, ZDHHC4, C19orf18, REEP4, CLTC, ZBTB38, SHQ1, DNAJA3, SLC24A3, GRAP2, KCNMB4, SEC63, DIRAS1, GPAM, ANAPC16, NADK2, AK3, CCNH, EIF4EBP2, SEMA4C, RANBP9, HDDC2, SUMO3, SHMT2, DNAJC19, ALDH1A1, EIF3D, ARF6, SNRPD1, PLXND1, PIGY, DRG1, NEFL, UBE2I, KHDRBS1, ADGRA3, NUP107, ATP5MG, NDFIP2, CHCHD5, TYW3, PRKACB, BTRC, PPIL1, ZNF331, CREB1, GOSR2, MFSD1, ZFAND4, LYRM4, SLC18B1, GOT2, TM9SF3, PRADC1, ASAP1, FGF21, SLC30A1, NCBP2, EIF3E, PLEKHG4, EPS8, ZNF57, SH3TC2, CD48, C12orf75, PES1, SNX21, SNRPC, GZMA, MCUB, MALT1, PODXL, FAM168B, GSTO1, HEG1, RABL3, NUDCD1, AP1S2, BIN1, FOLH1, AGMAT, SSR2, TRIM28, CCR4, UQCR11, RPL19, SLC25A25, CLSTN1, RPL22, TBC1D31, SLC7A6OS, DZANK1, TMEM45A, ARHGAP10, PUS7L, RPS3A, MTERF2, KLHL3, WARS2, CRTAM, ELK4, RCC2, POLA1, HLA-DOA, ARCN1, ATP8A2, IQCF2, RNGTT, NOTUM, LSM5, TUBB1, ATPSCKMT, TGS1, SNX12, OPA3, TTC38, STARD4, TMEM267, PEX19, TMEM74B, PSMG1, NPAT, HFE, DNAJC11, PTPMT1, DARS2, DENND1B, CYP27A1, DOCK9, ARL6IP5, MRPL35, RAP1B, XBP1, TMEM218, DYNC2I1, GSTM2, ZFP82, TMEM273, FAM78A, ATP2C1, PLEKHA1, VGLL4, AGK, ZNF770, CASP7, SKIC8, ARHGEF19, PSMD14, EXOSC8, ENKUR, BNIP1, TRMT6, VPS13A, MGST3, MAMDC4, NOMO1, ZNF623, NLK, MRPL52, E2F6, ZNF347, TSPAN14, RPF1, GLRX3, RPL13A, DDX24, RPL15, YY1AP1, SLC66A3, RPL34, FNDC9, C6orf120, TSPYL5, NAA50, RWDD2B, PMS1, USP24, IPO5, AGPAT3, FBXO3, CHCHD10, ZDHHC9, PDE4DIP, PEX11A, MRPS18C, POLR2D, CD53, TRAPPC4, CLASP2, PARP3, RPN2, MFNG, VMA22, SH2D1B, API5, ARIH2, NRGN

Column: 41598_2018_37449_MOESM2_ESM.xlsx-Genes_from_Table_S4_females-PCB118xMONO
Caption: Supplementary Material
Genes (550): FAN1, TCEAL5, F13A1, CUL1, KLHDC8B, PDE4A, NOB1, MIF4GD, RPS3A, GNG11, SEC31A, PSTPIP2, CHIC1, MALL, FAM169A, ABCB8, XBP1, ECPAS, CHML, CAMSAP1, COQ10A, CCNA2, AGK, SLC7A4, RORA, UFL1, SLC5A6, B3GNT9, KLHL32, DSTN, CAPN14, HID1, MTMR2, ANAPC5, TCF12, PRICKLE4, MRPL14, SPN, CCDC50, COQ9, PON2, HACD3, BEX3, PTK2, POLR3D, DSC1, DYNLT3, P3H3, PCSK5, CCDC170, HHLA1, ZNF142, SH2D1B, SLC25A5, PRKAR2B, TBC1D22A, ZNF83, ARL14EP, TAF9B, UCK2, CS, CCT8, KCTD10, ZNF506, CFAP97, ZNF544, SLC13A2, TXNDC11, MCUR1, C1orf216, MIA3, IBTK, GORASP2, PGBDF, SPRYD3, ZNF783, COX11, RRP1B, PPP1R8, PTCD1, MMP14, TMEM80, IRF8, GNAZ, MAPK8IP2, URI1, CSH1, POU2AF1, SRP68, PLIN3, ICE2, ROBO3, TRUB2, FHIP2B, FBXL18, FCN3, COMMD7, GRSF1, SCRN1, VANGL1, CMPK1, ASCC3, GOLT1B, MZB1, RAI1, HLCS, EIF4A1, CBLB, ARHGAP21, OVCA2, BANK1, TIMMDC1, TCAF2, CARD11, POP7, PTBP2, DYRK2, CHODL, DOK7, ZNF395, TTC19, COIL, RAP1B, GFOD1, NRGN, KPNA2, PIF1, MT-ND6, NDC1, ZKSCAN4, MNAT1, ALCAM, MTDH, PLBD2, DLG1, MLH3, VDAC3, DDX21, CRYL1, GABPB2, RNF121, UQCC3, TCERG1, DNAAF9, CTSA, RTL6, PLD4, HLA-DPA1, ACAA2, TFDP2, RBSN, DUSP8, NAA15, SLC25A36, EDNRA, WDR70, PRKN, ITPR3, CPSF4, FMO4, NUP54, GRAP2, MIEF1, PTPN2, DHX35, SNRPB2, SPMIP6, TOMM34, TUFM, MXRA7, ZNF280B, TTC38, ZNF75A, IL37, COMMD4, POLR1F, TMEM8B, IL2RB, DNAJC30, EHBP1, PLEKHA1, TSPAN33, FASTKD4, AHNAK, CAPN15, TSPOAP1, DPP7, NSD2, ZBTB14, CCDC91, GPD1, EIF3F, IER3IP1, PTMA, JAM3, FAM91A1, ATAD2, COL11A2, PPBP, ADI1, KIAA0319L, TSHZ1, TMPRSS5, ITM2C, KRABD3, ZNF607, NDUFA9, ADGRA2, EPS8, PRDX4, ZNF789, AKR7A2, ZZEF1, R3HCC1L, PDGFC, COPS4, EIF3M, KIAA0408, TMEM203, PANK3, NHLH2, PLLP, EIF5A2, GTF3C4, KIR2DS4, GNB5, CDYL, GCOM1, PLXNB2, SERPINB6, VIL1, AANAT, PIGL, MFNG, HNRNPAB, KLHL3, AKR1B1, PHEX, PIGO, RALGAPA1, ATP1A4, LRBA, HSPA9, POLE4, CERS6, NAP1L1, SPX, CYP4V2, RGCC, CTDSPL, CPNE8, SLC2A6, TTC28, ZNF337, APP, FOXI1, RPLP0, ZSWIM7, SCT, XPNPEP1, WDR11, SREBF2, ELOVL7, GINS3, HADH, CLIP4, PIERCE1, NPHS1, DDX19B, PIGP, TBC1D10A, NUDCD2, RMI2, SNX25, F2, DDX3X, AAGAB, SYT6, CCT6A, DIS3L2, PRICKLE3, CSHL1, GREM2, CNIH1, ABHD15, ABCC3, CCDC6, VCL, PITRM1, RRP36, SERGEF, PDLIM1, ALG9, KCTD13, NDUFA5, YWHAQ, RPL13, CRYBG2, PRKCD, PTBP1, CCDC88A, CYCS, ELP2, DHFR2, SRSF7, PSMC5, MYBL1, PTCD3, PROC, SPTSSA, PHB1, ZNF551, PPIA, GK5, TMEM200A, PHPT1, CDIP1, DCTD, WDR24, ADCY9, ZNF74, MTR, TSPAN3, AKT3, SNRPA1, ZNF22, RPN2, IQCF2, STK39, ANKMY1, HLA-DQB1, VPS13A, MED20, RFTN1, TMEM200C, ASTN2, MAP3K7CL, TTC17, GTPBP4, IRF4, STAT4, NSMCE3, SLC6A6, POGK, CYBA, GOLM1, RDH14, PACSIN1, PDE5A, PPIAL4A, PCM1, KDM4C, RPAP1, EIF4B, SMYD4, NDUFC1, NOMO1, KLRC3, SYNCRIP, ZNF320, HIBADH, BLNK, MYO9A, NOS2, KLRF1, PRSS23, GAS2L1, SPON2, TRIM44, VDAC1, PLOD3, UQCC2, ALG10, STARD7, NMNAT1, POU3F4, PATZ1, ZNF32, MRPL3, THAP2, PFDN1, TMEM220, RAP1GDS1, IMMT, SC5D, DNM1L, NOLC1, ADGRG1, HMG20A, DDX24, SNX12, BPNT2, PLAG1, MMP24, KCTD19, ATP1B1, TUFT1, TNFSF4, TRIM47, TBC1D9B, FUNDC1, C10orf95, PGRMC1, SFTPD, ACBD6, PRNP, BCS1L, RRS1, DLAT, RNH1, ASH1L, KCNV2, CCNC, ITLN2, S1PR5, KCNMB1, SEC11C, BCL7C, MRPL19, SUPT7L, RPAIN, ACD, HSD17B7, NDFIP2, FCGR2B, VAV2, LIAS, ICMT, DNAJC10, ZNHIT6, ZNF500, RBM19, SLC22A1, CYREN, ASB13, STX1A, GZMB, SIPA1L1, TEDC1, BECN1, RNF125, GSTM2, DAZAP1, HIPK2, SHQ1, ACAT2, NCAPD3, DPH2, COG2, TMEM205, C1QTNF5, ZC4H2, MON1A, DNAJC11, NOC2L, PUS1, TMC4, TMEM161A, ARMCX6, NAV1, EHD3, TUBB1, UQCC6, TMEM64, ZNF683, CBY1, TCEAL8, DTYMK, LRPPRC, SRF, RNF168, SMPD4, EID2, CAVIN2, PODXL, RAB4A, PGAM2, SPDYE3, LCN2, PKM, SLC25A32, KASH5, GEMIN4, TBC1D19, GGTA1, YIPF5, TMEM245, SPAG7, SLC39A3, GPRC5D, PTGS1, HSD17B6, MRPS7, R3HDM1, FCRLA, CFD, TBX21, CALM1, ZNRF1, BMI1, CLDN5, DHRS3, ABL1, BCKDHB, MYLK, SUMO3, LIPC, NF2, MMD, KCNG4, PRKCA, PLA2G12A, TMPRSS13, EEF1A1, NNT, TEF, ZNF121, CYB561, KPNA5, KCNJ14, SERBP1, ZNF25, CALD1, SLC2A11, NT5E, LTV1, FOXD2, TULP4, UBA5, TTC3, DHODH, SIRT3, APOL6, SLC25A26, ZFYVE26, RHOBTB1, TNNC1, FIZ1, METAP2, SPOCD1, SCARF2, TSEN54, UBE3A, CLU, AKAP1, GGA2, H3C7, KLRD1, OGFOD3, NME2

Column: 41598_2018_37449_MOESM2_ESM.xlsx-Genes_from_Table_S4_females-PCB138xBcell
Caption: Supplementary Material
Genes (514): EBPL, BPTF, UBE2N, GPSM2, CARD8, CYLD, CSDE1, FAM135A, LCOR, MRPL42, SEC24D, CELF2, GID8, TMOD3, MT1F, HNRNPH2, MBTPS1, ANKRD10, KIAA1143, HIPK2, LEPR, USP32, MYO15B, TMEM200A, SRPK2, ASCL2, KCTD5, SNX13, GNAI3, PPM1B, CRTC3, RPL22, SLC2A8, VOPP1, ZDHHC17, NUP58, KDM3B, LSS, DARS2, ARFGEF1, C3orf52, SEC24B, NREP, SLC4A2, MPHOSPH8, HNRNPC, RPL30, RNF41, KDM1B, KIF1B, ZDHHC14, GPBP1L1, PUM2, PCDHB11, TMEM168, AIDA, AP1AR, THAP12, MRPS27, FCHO2, ST8SIA4, PHF21A, TJAP1, ACBD3, MBOAT1, TMEM165, SLC23A2, YTHDC1, PHF20L1, ATXN7L1, MFSD8, RNF217, EXOC2, CAMTA1, VAPA, TRERF1, BLOC1S6, PRELID3B, NEK9, DUSP11, ATP2C1, SLC60A2, GAPVD1, UBE2B, SLC16A7, RBM4B, C2CD3, ACAP2, EIF4E3, DPAGT1, KCNRG, DRC4, ADSS2, ZNF207, RIPOR2, H3-3A, STAU1, DTWD2, CDKN1B, SLC33A1, SLC38A1, SKIL, AKAP7, TNRC18, TTLL5, STX16, MYO6, L3MBTL3, OSBPL8, CRTAP, MTA1, GCC2, SH3BGR, KCTD18, BTG1, ARPP19, PCGF5, PDZD8, IKZF5, CTDSP2, CCSAP, FLCN, TMEM50B, PPP1CB, MED23, UTRN, GOLGA6L9, RNF168, API5, RAB8B, ZNF236, CDKN2AIP, ZFP91, SRF, LRCH1, RDX, YWHAZ, ATG16L1, SMAD4, SRD5A1, TRIM58, VPS13A, UBE2K, DIDO1, PEX11B, FKBP7, CD24, UBR3, CHCHD3, SLC25A12, TUBGCP3, SUB1, ZSCAN25, PSMB2, SMARCD2, ASCC1, SPAST, WDR1, MSL3, ERCC4, TOB2, GOLPH3, EIF4B, MDM2, CDK12, ZNF786, PGAP2, SOS2, PRR14, LEMD3, ELAVL1, CCNG2, SEC61G, HEATR5B, UHMK1, MTRF1L, MOB4, RBM3, ARMC8, BCKDHB, PLEKHA2, ARHGAP17, TOR1AIP1, SEC63, AEBP2, KDM5B, PTPN11, SUPT20H, RTF1, TBC1D20, DYRK2, SP2, ZMYM2, CAPZA2, EIF4E, NDRG3, HEATR5A, RETREG2, USP46, FBXO34, SEC62, NMT2, MINPP1, DBNL, DCAF4, OTUD4, TVP23B, SRSF1, APLF, ZYG11B, EP300, PRMT2, TMX4, FXN, CALM1, CBFB, PGK1, CDR2, NMD3, TEF, SPG21, ZCCHC7, RYBP, INTS6, ZBTB2, GLUL, FYB1, GSE1, CNR1, TAF2, FAR1, SLC25A17, PDLIM5, NCOA5, PTPRJ, RAP2C, CPNE3, ZNF219, CUL4A, VIRMA, ZFAND6, SIK3, CEP43, RCBTB1, ATP2A2, USP44, RNPS1, CTCF, PPP6R3, ATF2, ZNF558, HERC4, ELOA, CSK, SMG7, TGFBR2, TAOK1, RMND5A, IRF2BP2, NRIP1, ABHD2, SAXO6, TRAPPC13, DESI1, ZNF28, SMAD2, GK5, SNIP1, ALKBH5, HNRNPA3, RACGAP1, SMNDC1, ATP2A3, PHF2, AGO4, ERMAP, SLC35A5, FBXO3, UBE2W, CLN8, PARP8, ARHGAP24, RCAN1, DDX3X, LSM1, C9orf72, ZBTB7A, EI24, ZC3H7B, ERG28, PGRMC2, CHMP1B, CHTF8, DCK, STK38, NFAT5, SPIN3, AHCYL1, KIAA0232, YIPF5, PKN2, ZNF280C, OSTC, MYC, RAB5B, SAR1A, TPM3, NFYC, FBXO46, BECN1, PABPC4, PLEKHG1, MXRA7, DYNC1LI2, EIF1B, SMARCA2, TRANK1, CTDNEP1, LMAN2, DENND5B, DENND5A, TARDBP, IQCB1, PAIP1, ATG3, RRN3, HS3ST3B1, GNPNAT1, ADAM29, PSMB3, ELAPOR1, SPTLC1, DDX17, CASD1, TCF12, HPS3, POLR3F, DR1, NR2C1, DYRK1A, VPS41, TMPO, MYO9A, CEPT1, RASA1, XPO1, PJA2, ZC3HAV1, LANCL1, ARPC4, NONO, CGGBP1, ARID4A, RIPK2, FAM161A, RALGAPB, TNRC6B, DENND1B, NR1D2, F11R, BRWD3, ATP6V0A2, UBE2T, TMEM62, MKLN1, MORF4L2, G3BP2, SELENOT, NR3C1, CD164, TTC38, MGAT2, BOD1L1, PCMTD2, ESCO1, ZMAT3, RICTOR, SMS, ITCH, ARL6IP1, FAM169A, PIKFYVE, GOLM2, DNAJC7, CRLF3, PLRG1, ASPH, HHEX, NSD1, POLK, SOAT1, PFAS, MTM1, BLTP1, TIA1, TMEM123, TMEM230, KDM6A, HELZ, EPS8L2, TAF11, STK26, MED14, WDR45B, ARF5, COPS7B, CSNK1E, TAP2, RMI1, STAG2, LAMC1, PGGT1B, STAT3, LSM14A, DNAJB6, MTPN, RBBP4, ITPRID2, ARCN1, VPS8, USP6, R3HDM1, SIRPA, SMG1, ERO1B, KLHDC1, SFMBT2, GALNT2, VMA22, STAMBP, RAB3C, EAPP, ASB3, TRIM8, ZNF721, CEP135, VHL, ARRDC3, SS18L1, LYPLA1, ZBED1, ATG13, NPEPPS, MTMR1, ORC5, SRBD1, SACS, PRKAR1A, STARD3NL, SIN3A, TSLIG2, CCNY, NBN, MAP3K1, DNMT3B, CPEB4, ANP32A, CUL4B, SLTM, SNX6, RBM4, LRRC49, SP3, RAB2A, SPICE1, PPP1CA, WBP1L, TMEM41B, DNAJC14, ACTG1, RRM2B, MAPRE2, TNPO1, SRSF8, RNGTT, ARID4B, FAM133B, DNAJC10, SYCN, INTS3, ASB8, FCHSD2, KLHL2, SATB1, CAPRIN1, CREBZF, KRCC1, MAP4K4, ANKHD1, PTMA, PIGY, SETD1B, TMT1A, HNRNPM, SENP2, KLF2, LRIG2, ZRANB2, ANXA7, ARF4, S100A4, SRSF3, LIN9, CYRIB, KATNBL1, MAGT1, PACSIN2, PLCL1, UBFD1, BCL10, PTP4A2, SLC9B2, TRMT1L, PRDX1
